Gene lists read by software from the paper's tables and supplementary files (Rummagene). Names were converted to human gene symbols, whatever the organism studied; row order is not kept.

Genes (9): NSD3 MYO6 MTREX EHBP1 TPR DEK CEP350 LUC7L3 ITGB1
Column: thnov13p0833.pdf-1-Gene_Name

Paper: PMC9830429
